Paper: PMC11228869
Source: Rummagene, which extracts columns of genes from supplementary tables. Genes are given as human symbols even where the study used another organism, and not in the table's order.

Column: jkae112_supplementary_data.docx-3-gene
Genes (7): ELOVL4, HACD1, IL21, KIT, SCD5, TECR, TRAF5
